Paper: PMC4112000
Gene lists read by software from the paper's tables and supplementary files (Rummagene). Names were converted to human gene symbols, whatever the organism studied; row order is not kept.

Column: v1.xml-Table_2-Gene_code
Genes (29): KCNT2, GPM6A, KLK1, BCHE, NELL2, COL4A1, SYNE3, RALGPS2, LYPD6, RELN, ARAP2, PAMR1, COL4A2, NOTCH2, ENPP2, ABCC9, PDE10A, MFAP5, NTNG1, CMYA5, B4GALT4, PATJ, SCEL, YPEL2, SOX6, CA11, CGNL1, NOVA1, FGF9
